Source: Rummagene, which extracts columns of genes from supplementary tables. Genes are given as human symbols even where the study used another organism, and not in the table's order.

Genes (142): AKR1A1, AKT1, ALDOC, ALG10, ALK, ALKBH5, APEX2, ARHGEF11, ARHGEF7, ATP2C1, AUP1, BAP1, BCL2L1, BTAF1, CARM1, CCDC134, CCL18, CDK4, CHD1, CITED2, CPD, CRKL, DDX6, DGKD, DICER1, EGFR, ERCC2, EXT1, FBXO11, FECH, FOS, FURIN, GART, GATA3, GLRX3, GPHRB, GRB2, GSTA5, HDAC4, HLCS, ICMT, IGF1R, ILK, INPP5B, IRS1, JUN, JUNB, KAT2A, KBTBD2, KCNK9, KDM2A, KIF18B, KIF22, KLRK1, KMT2B, KRAS, MAP2K4, MAP3K2, MAPK1, MAPK7, MARK2, MC2R, MEMO1, MET, METTL1, METTL4, MPPE1, MTA3, MTHFD2, MTREX, MYH15, MYO19, NCSTN, NLK, NPEPPS, NSD1, NUP155, ORC1, P2RY1, PAK2, PAPOLG, PIAS3, PIK3CA, PKN2, POGZ, POLH, PPCS, PRDX6, PRELID3A, PRMT7, PSME3, PSMG2, PTK2, PTPN11, PTPN2, RAB12, RAF1, RASSF8, RHOA, RIC8A, SBNO2, SCRN2, SEPSECS, SIRT6, SLC2A14, SLC33A1, SLC35B2, SLC7A6, SMYD5, SOS1, SRCAP, STAT5B, STT3A, TADA2B, TAPT1, TGFBR1, TGFBR2, TIPARP, TMEM165, TMEM240, TMX1, TOE1, TOMM5, TRAF7, TRIM28, TYMS, UBE2H, UBE2J2, UBE2Q1, UBE2Z, UFL1, UROS, USP14, USP15, USP48, WNK1, XPNPEP1, YARS2, ZCCHC4, ZMYM2, ZMYM4, ZMYND8
Column: NIHMS1549225-supplement-Sup_Tab7.xlsx-GI-t-score_matrix-Unnamed_0; NIHMS1549225-supplement-Sup_Tab7.xlsx-GI_correlation_matrix-Unnamed_0; NIHMS1549225-supplement-Sup_Tab6.xlsx-145_genes_for_CDKO_GI_map-AC002398_9
Caption: phenotypes using CRISPR Double Knockout (CDKO) screening39 (Extended Data Fig. 5, Supplementary Table 6, **7**)

Genes (103): ACSL3, ACTB, ACTG1, AMIGO2, AMOTL1, ANKRD37, ANP32A, ATAD2, ATP1B3, ATP2B1, ATP5F1B, BHLHE40, CA2, CCND2, CDCP1, CDK17, CEP78, CHD9, CLIC4, CORO1B, COX6C, COXFA4L3, CPD, CPS1, CRH, CTH, DAW1, DBI, DCLK1, DIO2, DUSP4, DVL2, EIF2S1, ELL2, ETF1, FAM220A, FOXE1, FUS, GAPDH, GRAMD1B, HAS2, HAS3, HGF, HNRNPA3, HSPD1, HSPE1, IDI1, INTS13, IRX3, JAG1, KLF4, LDHA, LDLR, LONRF2, M6PR, MAP7, MORF4L2, MT1E, MYL12B, NME1, NNMT, NPTX1, NR4A2, NTS, ODC1, OSMR, PAQR9, PEG10, PGK1, PLEKHG2, PRNP, PSME3, PTGES, PTP4A1, PTPRN, RECQL, RNF13, RRM2, RSPO3, RYR3, S100A10, S1PR3, SAT1, SCD, SCG2, SEMA6A, SGK1, SRGN, STARD4, STC1, TCIM, TDRKH, TFAP2C, TFPI2, TFRC, TNFSF15, TPM4, TRIB1, TUBA1A, UBB, UNC13A, UPP1, USP14
Column: NIHMS1549225-supplement-Sup_Tab8.xlsx-Downregulated_Genes_in_CPD_KO-Genes_downregulated_in_CPD_KO_spheroids
Caption: knockout (identified by RNA-seq) is an indicator of poor prognosis in patients (see Methods, **Supplementary Table 8**)

Genes (54): ABR, AJUBA, AKAP12, ARID5B, CAST, CD63, CDH10, CDH7, CDK5RAP3, CHD1L, CHD3, CLU, CPEB2, CUTA, DOCK3, EID3, EPHA3, EPHA7, ERAP1, FAT4, FHL1, FOXC1, FOXN3, HLA-B, ISL1, ITGB8, KCNK2, KLHL24, MAP2, MATR3, NKAIN3, NR2F1, PARP14, PRSS23, RACK1, RBMS3, RORB, RPL13A, RPL3, RPS12, RPS24, RPS27, RPS4X, SF3B1, SLC16A7, SLC44A1, SLC7A6, SPEF2, TES, TIPARP, TSG101, VWA5A, ZMAT1, ZNF608
Column: NIHMS1549225-supplement-Sup_Tab8.xlsx-Upregulated_Genes_in_CPD_KO-Genes_upregulated_in_CPD_KO_spheroids
Caption: knockout (identified by RNA-seq) is an indicator of poor prognosis in patients (see Methods, **Supplementary Table 8**)

Genes (880): AAGAB, ABCA7, ABHD16A, ABI1, ACAD9, ACIN1, ACTR2, ACTR3, ACTR5, ACTR8, ADGRD1, ADSL, ADSS2, AEBP2, AHR, AIDA, AIP, AJUBA, AKR1A1, AKT1, ALCAM, ALDOC, ALG10, ALK, ALKBH5, AMBRA1, ANKRD28, ANKRD39, ANKRD40, ANKRD49, AP2B1, AP2M1, AP2S1, APEX2, API5, APOC1, APOF, ARHGAP11B, ARHGAP12, ARHGAP28, ARHGAP35, ARHGAP45, ARHGDIA, ARHGEF11, ARHGEF7, ARID1A, ARIH2, ARL6IP1, ARNT, ARPC2, ARPC4-TTLL3, ARRDC3, ASB7, ASXL2, ATF7, ATF7IP, ATG3, ATG9A, ATP2B1, ATP2C1, ATXN7L3, AUP1, BAG2, BAG3, BAG6, BAK1, BANK1, BAP1, BAZ1B, BAZ2A, BCAR1, BCL2L1, BEND3, BGLAP, BHLHE41, BIRC6, BMAL2, BMI1, BRAP, BRIX1, BSG, BTAF1, BTBD8, BTBD9, C11orf21, C12orf57, C1orf162, C1orf74, C6orf47, CAB39, CAD, CAND1, CAPG, CAPRIN1, CARM1, CASC3, CBARP, CBFB, CCDC124, CCDC134, CCDC167, CCDC22, CCDC32, CCDC51, CCDC60, CCL18, CCM2, CCND1, CCND2, CCNQ, CD300LF, CDC50A, CDH2, CDK1, CDK10, CDK4, CDK5RAP2, CDKN1A, CDKN1B, CDYL, CEBPB, CELF1, CENPL, CEP120, CEP43, CEP76, CERK, CFAP144, CGB7, CHAMP1, CHD1, CHD7, CHEK1, CHTF8, CHTOP, CHUK, CIDEA, CISD3, CITED2, CLASP2, CLASRP, CLCN6, CLPP, CLTA, CNEP1R1, CNOT10, CNOT11, CNOT2, CNOT3, COA4, COA5, COG1, COG3, COL4A6, COMMD2, COMMD3-BMI1, COMMD9, COPS2, COPS5, COPS8, COQ4, COQ6, CORO6, COX6A2, CPD, CPSF3, CRAMP1, CREBBP, CRKL, CSDE1, CSE1L, CSNK2A1, CSTF2, CTAGE9, CTNNA1, CTPS1, CTR9, CTU2, CUL5, CYB5R4, DAD1, DAPK3, DAZAP2, DCTN3, DCUN1D3, DCUN1D5, DDX19A, DDX39B, DDX6, DEK, DEPDC5, DGKD, DHODH, DHX29, DICER1, DLAT, DLGAP1, DMAC1, DMAC2, DNAJA1, DNAJC9, DNM2, DNTTIP1, DOCK7, DPF2, DPYS, DRG2, EDC4, EED, EEF1A1, EGFR, EGR1, EI24, EIF1, EIF1AX, EIF3I, EIF3M, EIF4A1, EIF4E2, EIF4G1, EIF4G3, ELAVL1, ELK1, EMP1, EP300, EPC1, EPC2, ERCC2, ERCC6L, EXOSC3, EXOSC8, EXT1, EZH2, FAAP100, FAM174C, FAM50A, FANCA, FBXL18, FBXO11, FBXO22, FDX1, FECH, FEN1, FERMT2, FIGN, FKBP1A, FOS, FOSL2, FOXC1, FOXE1, FRYL, FURIN, FUS, FXR1, FXR2, FZR1, G3BP2, G6PC3, GAB1, GALT, GART, GATA3, GATAD2B, GET1, GET3, GET4, GJC3, GLRX3, GLUD1, GOLGA7, GOLGA8G, GPHRB, GPI, GPR137, GPX1, GPX4, GRB2, GRM8, GSTA5, GTF2I, GTF3C1, H1-3, H1-5, H2AC12, H2AC21, H2AZ1, H3C12, H4C15, H4C2, HAPSTR1, HCFC1R1, HCRTR2, HDAC3, HDAC4, HDGFL2, HEATR1, HEATR3, HEATR9, HELZ2, HGS, HIKESHI, HLA-DQB1, HLCS, HMBS, HMGA1, HNRNPA2B1, HNRNPC, HNRNPK, HOXB6, HSD17B12, HSF4, HSP90AB1, HSPA14, HUWE1, ICMT, IER3, IER3IP1, IFT20, IGF1R, IGF2BP1, IKZF2, ILK, INAFM1, INO80, INO80C, INO80D, INPP5B, IRF2BP1, IRF2BP2, IRF2BPL, IRS1, ISL1, ITGB1BP1, JUN, JUNB, KANSL1, KANSL2, KAT2A, KAT7, KBTBD2, KCNK9, KCTD1, KCTD10, KCTD15, KCTD9, KDELR1, KDM2A, KDM4A, KDM6A, KEAP1, KHDRBS1, KIAA0232, KIF14, KIF18B, KIF22, KIRREL1, KLF6, KLHL42, KLK3, KLRK1, KMT2B, KMT2D, KMT2E, KMT5A, KPNA2, KPNB1, KRAS, KRIT1, L3MBTL2, LAMA1, LARP1, LATS2, LCMT1, LDB1, LDLRAD4, LEMD2, LIAS, LIMS1, LIN7C, LIPT1, LMNB1, LPP, LRG1, LRRC30, LSM12, LUZP1, LYSMD3, MAP1LC3B2, MAP2K3, MAP2K4, MAP2K5, MAP3K2, MAPK1, MAPK14, MAPK7, MARK2, MARK3, MAU2, MBD3, MBTPS2, MC2R, MDGA1, MDH2, MEAF6, MECR, MED12, MED15, MED24, MED30, MEF2D, MEI4, MEMO1, MET, METAP1, METAP2, METTL1, METTL16, METTL4, METTL9, MEX3D, MGA, MIB1, MIDEAS, MIER3, MKRN2, MLF2, MLST8, MNT, MOB4, MPC1, MPI, MPPE1, MRGBP, MRPL34, MRPL57, MRPS25, MRPS27, MSI2, MT1E, MTA3, MTF2, MTHFD2, MTREX, MTX1, MYBL1, MYBPHL, MYCBP2, MYH15, MYH9, MYL12B, MYO19, N4BP1, NAGS, NAPA, NAPG, NCOA6, NCOR1, NCSTN, NDC80, NDUFA1, NDUFAF3, NDUFB11, NF2, NFE2L2, NFIA, NFIB, NFIC, NFKB2, NFKBIA, NFRKB, NFYA, NGLY1, NHEJ1, NLE1, NLK, NME6, NMT1, NOP56, NOSTRIN, NPEPPS, NPFF, NPLOC4, NPRL2, NPRL3, NR2C2AP, NRAS, NSD1, NSMCE3, NT5DC2, NUDCD1, NUDT5, NUFIP2, NUP133, NUP153, NUP155, NUP214, NUP58, NXT1, OPA3, OPN5, OR2J1, OR4F17, OR5D16, OR5H1, ORC1, OTUD6B, OXSM, P2RY1, PABIR1, PAICS, PAIP2B, PAK2, PAPOLG, PARP1, PATE1, PCBP1, PCBP2, PCDH12, PCGF1, PCNA, PCNT, PCYT2, PDAP1, PDCD10, PDCL, PDHA1, PDHB, PDSS2, PEX5, PFAS, PGK1, PGM3, PHB1, PHB2, PHF6, PHIP, PHLDA1, PIAS3, PIGC, PIGS, PIGY, PIK3CA, PIK3R3, PITRM1, PKN1, PKN2, PKNOX1, PKP4, PLEKHD1, PLXNB2, PMM2, POGZ, POLH, POLR2A, PPAT, PPCS, PPFIBP1, PPIAL4D, PPIL1, PPIL3, PPP2R3C, PRCC, PRDX1, PRDX6, PRELID3A, PRICKLE4, PRMT7, PROK2, PRPF38B, PRRG2, PSMA1, PSMA2, PSMD12, PSMD3, PSME3, PSMG2, PTBP1, PTDSS1, PTEN, PTK2, PTPA, PTPN11, PTPN12, PTPN14, PTPN2, PTPN23, PURA, QKI, RAB12, RAB1A, RAB5IF, RAB7A, RAC1, RAD23B, RAD51AP2, RAD51C, RAF1, RALBP1, RALGAPB, RAN, RANBP10, RANBP9, RAPGEF6, RASSF8, RB1, RBFA, RBFOX2, RBM15, RBM33, RBM41, RBM5, RBMS2, RCOR3, RFX5, RFX7, RFXAP, RHOA, RIC8A, RING1, RIOK2, RLF, RMC1, RNF126, RNF145, RNF150, ROCK2, ROMO1, RPE, RPL18A, RPL19, RPL28, RPL34, RPL5, RPL9, RPRD2, RPS12, RPS15A, RPS19BP1, RPS27, RPS28, RPS29, RPS5, RRAGC, RRM1, RSU1, RUNDC3A, RUNX1, RUNX2, RUSC1, RWDD1, S100A12, S100A8, SAV1, SBNO2, SCAF8, SCO2, SCRN2, SDHAF1, SEC14L1, SEC62, SELENOI, SEMA6B, SENP8, SEPHS1, SEPHS2, SEPSECS, SERF2, SETD2, SETDB1, SFPQ, SGF29, SHD, SHOC2, SIK3, SIKE1, SINHCAF, SIRT1, SIRT6, SKA2, SKIL, SLC16A1, SLC1A5, SLC25A1, SLC25A26, SLC27A3, SLC2A14, SLC30A1, SLC33A1, SLC35B2, SLC7A5, SLC7A6, SLFNL1, SLMAP, SMAD4, SMAD5, SMAD6, SMARCA4, SMARCA5, SMARCAD1, SMARCB1, SMG9, SMYD5, SNRNP25, SNRPD2, SNU13, SOCS3, SOCS6, SON, SOS1, SOX4, SP2, SP3, SPAG7, SPNS1, SPOP, SPRING1, SPRR2D, SPRYD4, SRARP, SRCAP, SREBF1, SRF, SRSF3, SRSF7, SS18, SSR3, ST3GAL3, STAG1, STAG2, STAT5B, STEEP1, STIP1, STK11, STPG4, STRAP, STRN, STT3A, SUN1, SUPT20H, SUV39H1, SUZ12, TADA1, TADA2B, TAF11, TAF5L, TAOK1, TAPT1, TAX1BP3, TBC1D3B, TBC1D3C, TBCB, TBL1XR1, TCF19, TDRD3, TEAD4, TENT4B, TEPSIN, TESPA1, TFAP2A, TFEB, TFPT, TGFBR1, TGFBR2, TGIF1, THAP11, THOC2, THUMPD1, TIA1, TIPARP, TIPRL, TK1, TKT, TLN1, TM2D2, TMEM120A, TMEM165, TMEM179B, TMEM229B, TMEM240, TMEM41A, TMEM59L, TMX1, TNFSF12-TNFSF13, TNS2, TOE1, TOMM5, TOP2B, TP53BP2, TP73, TPRG1L, TRAF2, TRAF4, TRAF7, TRAPPC6A, TRIM28, TSACC, TSC1, TSC2, TSC22D2, TSPYL2, TUBB2A, TUBB6, TXNDC17, TXNRD1, TYMS, UBAP2L, UBE2G1, UBE2G2, UBE2H, UBE2J2, UBE2K, UBE2Q1, UBE2T, UBE2Z, UBL7, UBR7, UCHL5, UFL1, UMODL1, UMPS, UNK, UPF3B, UQCR11, UQCRH, URGCP-MRPS24, UROS, USF3, USP14, USP15, USP34, USP48, USP7, USP9X, VAPA, VEZF1, VGLL4, VPS11, WASL, WDR24, WDR26, WDR43, WDR81, WNK1, WRAP53, WTIP, WWTR1, XPNPEP1, XPO6, XRCC6, YARS2, YKT6, YPEL5, YTHDF3, YWHAE, ZBTB10, ZBTB40, ZBTB7A, ZC3H11A, ZCCHC14, ZCCHC4, ZEB1, ZIC2, ZMYM1, ZMYM2, ZMYM3, ZMYM4, ZMYND8, ZNF143, ZNF202, ZNF213, ZNF230, ZNF292, ZNF519, ZNF595, ZNF644, ZNF76, ZNF827, ZNG1F, ZP2, ZSWIM8
Column: NIHMS1549225-supplement-Sup_Tab5.xlsx-batch-retest_result-Unnamed_0
Caption: CRISPR screening, and obtained highly reproducible data from tumor xenografts (Extended Data Fig. 4a,b, **Supplementary Table 5**)

Genes (879): AAGAB, ABCA7, ABHD16A, ABI1, ACAD9, ACIN1, ACTR2, ACTR3, ACTR5, ACTR8, ADGRD1, ADSL, ADSS2, AEBP2, AHR, AIDA, AIP, AJUBA, AKR1A1, AKT1, ALCAM, ALDOC, ALG10, ALK, ALKBH5, AMBRA1, ANKRD28, ANKRD39, ANKRD40, ANKRD49, AP2B1, AP2M1, AP2S1, APEX2, API5, APOC1, APOF, ARHGAP11B, ARHGAP12, ARHGAP28, ARHGAP35, ARHGAP45, ARHGDIA, ARHGEF11, ARHGEF7, ARID1A, ARIH2, ARL6IP1, ARNT, ARPC2, ARPC4-TTLL3, ARRDC3, ASB7, ASXL2, ATF7, ATF7IP, ATG3, ATG9A, ATP2B1, ATP2C1, ATXN7L3, AUP1, BAG2, BAG3, BAG6, BAK1, BANK1, BAP1, BAZ1B, BAZ2A, BCAR1, BCL2L1, BEND3, BGLAP, BHLHE41, BIRC6, BMAL2, BMI1, BRAP, BRIX1, BSG, BTAF1, BTBD8, BTBD9, C11orf21, C12orf57, C1orf162, C1orf74, C6orf47, CAB39, CAD, CAND1, CAPG, CAPRIN1, CARM1, CASC3, CBARP, CBFB, CCDC124, CCDC134, CCDC167, CCDC22, CCDC32, CCDC51, CCDC60, CCL18, CCM2, CCND1, CCND2, CCNQ, CD300LF, CDC50A, CDH2, CDK1, CDK10, CDK4, CDK5RAP2, CDKN1A, CDKN1B, CDYL, CEBPB, CELF1, CENPL, CEP120, CEP43, CEP76, CERK, CFAP144, CGB7, CHAMP1, CHD1, CHD7, CHEK1, CHTF8, CHTOP, CHUK, CIDEA, CISD3, CITED2, CLASP2, CLASRP, CLCN6, CLPP, CLTA, CNEP1R1, CNOT10, CNOT11, CNOT2, CNOT3, COA4, COA5, COG1, COG3, COL4A6, COMMD2, COMMD3-BMI1, COMMD9, COPS2, COPS5, COPS8, COQ4, COQ6, CORO6, COX6A2, CPD, CPSF3, CRAMP1, CREBBP, CRKL, CSDE1, CSE1L, CSNK2A1, CSTF2, CTAGE9, CTNNA1, CTPS1, CTR9, CTU2, CUL5, CYB5R4, DAD1, DAPK3, DAZAP2, DCTN3, DCUN1D3, DCUN1D5, DDX19A, DDX39B, DDX6, DEK, DEPDC5, DGKD, DHODH, DHX29, DICER1, DLAT, DLGAP1, DMAC1, DMAC2, DNAJA1, DNAJC9, DNM2, DNTTIP1, DOCK7, DPF2, DPYS, DRG2, EDC4, EED, EEF1A1, EGFR, EGR1, EI24, EIF1, EIF1AX, EIF3I, EIF3M, EIF4A1, EIF4E2, EIF4G1, EIF4G3, ELAVL1, ELK1, EMP1, EP300, EPC1, EPC2, ERCC2, ERCC6L, EXOSC3, EXOSC8, EXT1, EZH2, FAAP100, FAM174C, FAM50A, FANCA, FBXL18, FBXO11, FBXO22, FDX1, FECH, FEN1, FERMT2, FIGN, FKBP1A, FOS, FOSL2, FOXC1, FOXE1, FRYL, FURIN, FUS, FXR1, FXR2, FZR1, G3BP2, G6PC3, GAB1, GALT, GART, GATA3, GATAD2B, GET1, GET3, GET4, GJC3, GLRX3, GLUD1, GOLGA7, GOLGA8G, GPHRB, GPI, GPR137, GPX1, GPX4, GRB2, GRM8, GSTA5, GTF2I, GTF3C1, H1-3, H1-5, H2AC12, H2AC21, H2AZ1, H3C12, H4C15, H4C2, HAPSTR1, HCFC1R1, HCRTR2, HDAC3, HDAC4, HDGFL2, HEATR1, HEATR3, HEATR9, HELZ2, HGS, HIKESHI, HLA-DQB1, HLCS, HMBS, HMGA1, HNRNPA2B1, HNRNPC, HNRNPK, HOXB6, HSD17B12, HSF4, HSP90AB1, HSPA14, HUWE1, ICMT, IER3, IER3IP1, IFT20, IGF1R, IGF2BP1, IKZF2, ILK, INAFM1, INO80, INO80C, INO80D, INPP5B, IRF2BP1, IRF2BP2, IRF2BPL, IRS1, ISL1, ITGB1BP1, JUN, JUNB, KANSL1, KANSL2, KAT2A, KAT7, KBTBD2, KCNK9, KCTD1, KCTD10, KCTD15, KCTD9, KDELR1, KDM2A, KDM4A, KDM6A, KEAP1, KHDRBS1, KIAA0232, KIF14, KIF18B, KIF22, KIRREL1, KLF6, KLHL42, KLK3, KLRK1, KMT2B, KMT2D, KMT2E, KMT5A, KPNA2, KPNB1, KRAS, KRIT1, L3MBTL2, LAMA1, LARP1, LATS2, LCMT1, LDB1, LDLRAD4, LEMD2, LIAS, LIMS1, LIN7C, LIPT1, LMNB1, LPP, LRG1, LRRC30, LSM12, LUZP1, LYSMD3, MAP1LC3B2, MAP2K3, MAP2K4, MAP2K5, MAP3K2, MAPK1, MAPK14, MAPK7, MARK2, MARK3, MAU2, MBD3, MBTPS2, MC2R, MDGA1, MDH2, MEAF6, MECR, MED12, MED15, MED24, MED30, MEF2D, MEI4, MEMO1, MET, METAP1, METAP2, METTL1, METTL16, METTL4, METTL9, MEX3D, MGA, MIB1, MIDEAS, MIER3, MKRN2, MLF2, MLST8, MNT, MOB4, MPC1, MPI, MPPE1, MRGBP, MRPL34, MRPL57, MRPS25, MRPS27, MSI2, MT1E, MTA3, MTF2, MTHFD2, MTREX, MTX1, MYBL1, MYBPHL, MYCBP2, MYH15, MYH9, MYL12B, MYO19, N4BP1, NAGS, NAPA, NAPG, NCOA6, NCOR1, NCSTN, NDC80, NDUFA1, NDUFAF3, NDUFB11, NF2, NFE2L2, NFIA, NFIB, NFIC, NFKB2, NFKBIA, NFRKB, NFYA, NGLY1, NHEJ1, NLE1, NLK, NME6, NMT1, NOP56, NOSTRIN, NPEPPS, NPFF, NPLOC4, NPRL2, NPRL3, NR2C2AP, NRAS, NSD1, NSMCE3, NT5DC2, NUDCD1, NUDT5, NUFIP2, NUP133, NUP153, NUP155, NUP214, NUP58, NXT1, OPA3, OPN5, OR2J1, OR4F17, OR5D16, OR5H1, ORC1, OTUD6B, OXSM, P2RY1, PABIR1, PAICS, PAIP2B, PAK2, PAPOLG, PARP1, PATE1, PCBP1, PCBP2, PCDH12, PCGF1, PCNA, PCNT, PCYT2, PDAP1, PDCD10, PDCL, PDHA1, PDHB, PDSS2, PEX5, PFAS, PGK1, PGM3, PHB1, PHB2, PHF6, PHIP, PHLDA1, PIAS3, PIGC, PIGS, PIGY, PIK3CA, PIK3R3, PITRM1, PKN1, PKN2, PKNOX1, PKP4, PLEKHD1, PLXNB2, PMM2, POGZ, POLH, POLR2A, PPAT, PPCS, PPFIBP1, PPIAL4D, PPIL1, PPIL3, PPP2R3C, PRCC, PRDX1, PRDX6, PRELID3A, PRICKLE4, PRMT7, PROK2, PRPF38B, PRRG2, PSMA1, PSMA2, PSMD12, PSMD3, PSME3, PSMG2, PTBP1, PTDSS1, PTEN, PTK2, PTPA, PTPN11, PTPN12, PTPN14, PTPN2, PTPN23, PURA, QKI, RAB12, RAB1A, RAB5IF, RAB7A, RAC1, RAD23B, RAD51AP2, RAD51C, RAF1, RALBP1, RALGAPB, RAN, RANBP10, RANBP9, RAPGEF6, RASSF8, RB1, RBFA, RBFOX2, RBM15, RBM33, RBM41, RBM5, RBMS2, RCOR3, RFX5, RFX7, RFXAP, RHOA, RIC8A, RING1, RIOK2, RLF, RMC1, RNF126, RNF145, RNF150, ROCK2, ROMO1, RPE, RPL18A, RPL19, RPL28, RPL34, RPL5, RPL9, RPRD2, RPS12, RPS15A, RPS19BP1, RPS27, RPS28, RPS29, RPS5, RRAGC, RRM1, RSU1, RUNDC3A, RUNX1, RUNX2, RUSC1, RWDD1, S100A12, S100A8, SAV1, SBNO2, SCAF8, SCO2, SCRN2, SDHAF1, SEC14L1, SEC62, SELENOI, SEMA6B, SENP8, SEPHS1, SEPHS2, SEPSECS, SERF2, SETD2, SETDB1, SFPQ, SGF29, SHD, SHOC2, SIK3, SIKE1, SINHCAF, SIRT1, SIRT6, SKA2, SKIL, SLC16A1, SLC1A5, SLC25A1, SLC25A26, SLC27A3, SLC2A14, SLC30A1, SLC33A1, SLC35B2, SLC7A5, SLC7A6, SLFNL1, SLMAP, SMAD4, SMAD5, SMAD6, SMARCA4, SMARCA5, SMARCAD1, SMARCB1, SMG9, SMYD5, SNRNP25, SNRPD2, SNU13, SOCS3, SOCS6, SON, SOS1, SOX4, SP2, SP3, SPAG7, SPNS1, SPOP, SPRING1, SPRR2D, SPRYD4, SRARP, SRCAP, SREBF1, SRF, SRSF3, SRSF7, SS18, SSR3, ST3GAL3, STAG1, STAG2, STAT5B, STEEP1, STIP1, STK11, STPG4, STRAP, STRN, STT3A, SUN1, SUPT20H, SUV39H1, SUZ12, TADA1, TADA2B, TAF11, TAF5L, TAOK1, TAPT1, TAX1BP3, TBC1D3B, TBC1D3C, TBCB, TBL1XR1, TCF19, TDRD3, TEAD4, TENT4B, TEPSIN, TESPA1, TFAP2A, TFEB, TFPT, TGFBR1, TGFBR2, TGIF1, THAP11, THOC2, THUMPD1, TIA1, TIPARP, TIPRL, TK1, TKT, TLN1, TM2D2, TMEM120A, TMEM165, TMEM179B, TMEM229B, TMEM240, TMEM41A, TMEM59L, TMX1, TNFSF12-TNFSF13, TNS2, TOE1, TOMM5, TOP2B, TP53BP2, TP73, TPRG1L, TRAF2, TRAF4, TRAF7, TRAPPC6A, TRIM28, TSACC, TSC1, TSC2, TSC22D2, TSPYL2, TUBB2A, TUBB6, TXNDC17, TXNRD1, TYMS, UBAP2L, UBE2G1, UBE2G2, UBE2H, UBE2J2, UBE2K, UBE2T, UBE2Z, UBL7, UBR7, UCHL5, UFL1, UMODL1, UMPS, UNK, UPF3B, UQCR11, UQCRH, URGCP-MRPS24, UROS, USF3, USP14, USP15, USP34, USP48, USP7, USP9X, VAPA, VEZF1, VGLL4, VPS11, WASL, WDR24, WDR26, WDR43, WDR81, WNK1, WRAP53, WTIP, WWTR1, XPNPEP1, XPO6, XRCC6, YARS2, YKT6, YPEL5, YTHDF3, YWHAE, ZBTB10, ZBTB40, ZBTB7A, ZC3H11A, ZCCHC14, ZCCHC4, ZEB1, ZIC2, ZMYM1, ZMYM2, ZMYM3, ZMYM4, ZMYND8, ZNF143, ZNF202, ZNF213, ZNF230, ZNF292, ZNF519, ZNF595, ZNF644, ZNF76, ZNF827, ZNG1F, ZP2, ZSWIM8
Column: NIHMS1549225-supplement-Sup_Tab4.xlsx-911_hits_for_batch-retest-UBE2Q1
Caption: 911 top hits with differential 3D growth effects in our genome-wide screens (Fig. 2b, **Supplementary Table 4**)

Genes (49): AIRIM, ANKLE2, BUB3, CCT3, CDC123, CDC45, CHAF1B, DBR1, EEF2, EIF2S1, FARSB, GINS2, HSPE1, KIF11, KPNB1, LSM2, NIP7, PCNA, POLR1C, POLR2J, POLR2L, PSMA1, PSMA3, PSMA6, PSMB3, PSMD14, PSMD7, RACK1, RAN, RPL12, RPL17, RPL23, RPL37, RPL4, RPS11, RPS20, RRM2, SF3A1, SMU1, SNRNP200, SNRPD1, SNRPF, SS18L2, TBC1D3C, TXNL4A, UTP4, VPS25, WDR82, WEE1
Column: NIHMS1549225-supplement-Sup_Tab2.xlsx-Sheet1-50_core_essential_genes
Caption: cohort31 showed weaker and more widely distributed effects in 2D (Extended Data Fig. 1g, **Supplementary Table 2**)

Genes (50): ACTR3, AHR, ANKRD49, ARHGEF7, ARID1A, ATXN7L3, BHLHE41, BRAP, CDH2, CDKN1B, CDYL, CEP76, DLAT, DLGAP1, EP300, FXR1, FZR1, GLRX3, H4C15, ISL1, KAT7, LDB1, MAPK14, MIDEAS, MNT, N4BP1, NAPG, NFKBIA, NFRKB, PDHA1, PRELID3A, SBNO2, SEPHS1, SIK3, SKIL, SLC25A1, SLC35B2, SMARCB1, STIP1, STK11, TBL1XR1, TFPT, TRAF2, TUBB6, UCHL5, USP14, USP7, VAPA, WASL, ZMYM3
Column: NIHMS1549225-supplement-Sup_Tab9.xlsx-Genes_with_differential_phe-Gene_Symbol
Caption: drivers for each of these lines (EGFR/PI3K, and p53/KRAS, respectively, Extended Data Fig. 2,3, **Supplementary Discussion**)

Paper: PMC7368463
